Paper: PMC6815454
Source: Rummagene, which extracts columns of genes from supplementary tables. Genes are given as human symbols even where the study used another organism, and not in the table's order.

Column: 13578_2019_351_MOESM1_ESM.docx-0-AmbitGeneSymbol
Caption: The inhibitory effect of HQP**1**  Additional file 1: Table S1. Inhibition of various kinases with %Ctrl < 35% by HQP1351 at 10 nM and 100 nM
Genes (29): BLK, CHUK, CSF1R, CSK, DDR1, FGFR1, FLT3, HCK, IKBKB, LCK, LYN, MAP2K5, MAP3K20, MAP3K3, MAP4K2, MUSK, NTRK1, NTRK2, NTRK3, PDGFRA, PDGFRB, RET, SRC, STK10, TAOK3, TEK, TIE1, TNIK, TNK1
